Paper: PMC6851116
Gene lists read by software from the paper's tables and supplementary files (Rummagene). Names were converted to human gene symbols, whatever the organism studied; row order is not kept.

Column: 41467_2019_12958_MOESM9_ESM.xlsx-Supplementary_Data_7-Unnamed_2
Caption: Supplementary Dataset 7
Genes (23): ACSM2B, CLEC2D, DEFB136, EPHB1, FHIT, GPRC5C, KLHL31, MAGI2, METRNL, METTL15, MICAL3, MYO9B, PCDH18, POFUT3, RGMA, S100A6, SMARCAL1, SNX29, TMEM132B, TMX4, VAT1L, YPEL5, ZNF827

Column: 41467_2019_12958_MOESM16_ESM.xlsx-Supplementary_Data_14-Unnamed_3; 41467_2019_12958_MOESM17_ESM.xlsx-Supplementary_Data_15-Unnamed_3
Caption: Supplementary Dataset 14
Genes (44): ACSM2B, ADAMTS17, AFAP1, ALCAM, ARNT2, ATP6V0A4, ATP6V1H, BOC, CLEC2D, DAPL1, DHX8, EPHB1, FAM47E, FHIT, FOXD2, GLRX3, GPRC5C, KLHL31, LRRN1, MAGI2, METRNL, METTL15, MICAL3, MYO9B, NR5A2, OSBPL10, PCDH18, PDE3A, POFUT3, RGMA, S100A6, SLC35F3, SMARCAL1, SNX13, SNX29, SPRED1, SULT2A1, TMEM132B, TMEM94, TMX4, VAT1L, YPEL5, ZNF273, ZNF827

Column: 41467_2019_12958_MOESM14_ESM.xlsx-Supplementary_Data_12-Unnamed_3; 41467_2019_12958_MOESM15_ESM.xlsx-Supplementary_Data_13-Unnamed_3
Caption: Supplementary Dataset 12
Genes (39): ADAMTS17, AFAP1, ALCAM, ARNT2, ATP6V0A4, ATP6V1H, BOC, CLEC2D, DAPL1, DEFB136, DHX8, EPHB1, FAM47E, FHIT, FOXD2, GLRX3, GPRC5C, KLHL31, LRRN1, MAGI2, METTL15, MICAL3, MYO9B, NR5A2, OSBPL10, PCDH18, PDE3A, RGMA, S100A6, SLC35F3, SMARCAL1, SNX13, SPRED1, TMEM94, TMX4, VAT1L, YPEL5, ZNF273, ZNF827

Column: 41467_2019_12958_MOESM11_ESM.xlsx-Supplementary_Data_9-Unnamed_2
Caption: Supplementary Dataset 9
Genes (7): AFAP1, FHIT, GLRX3, INPP5A, MAGI2, VAT1L, ZNF273

Column: 41467_2019_12958_MOESM13_ESM.xlsx-Supplementary_Data_11-Unnamed_2
Caption: Supplementary Dataset 11
Genes (22): ACSM2B, CLEC2D, DEFB136, EPHB1, FHIT, GPRC5C, KLHL31, MAGI2, METTL15, MICAL3, MYO9B, PCDH18, POFUT3, RGMA, S100A6, SMARCAL1, SNX29, TMEM132B, TMX4, VAT1L, YPEL5, ZNF827

Column: 41467_2019_12958_MOESM10_ESM.xlsx-Supplementary_Data_8-Unnamed_2
Caption: Supplementary Dataset 8
Genes (9): ALCAM, ARNT2, ATP6V0A4, DAPL1, DHX8, LRRN1, SNX13, SPRED1, TMEM94

Column: 41467_2019_12958_MOESM5_ESM.xlsx-Supplementary_Data_3-Unnamed_2
Caption: Supplementary Dataset 3
Genes (54): ABCA1, ABCG8, ABO, AFF1, AKR1C4, ANGPTL4, APOB, APOC1, APOE, CETP, COBLL1, DOCK6, DOCK7, EFCAB13, FADS1, FUT2, GALNT2, GCKR, HMGCR, HNF4A, HPR, JMJD1C, KLF14, LDLR, LILRB2, LIPC, LIPG, LPL, MACO1, MADD, MMAB, NAT2, NECTIN2, NPC1L1, PABPC4, PCCB, PCSK9, PDXDC1, PGS1, PLTP, PSKH1, PSRC1, RFLNA, RSPO3, SBNO1, SLC22A1, STARD3, SUGP1, TBL2, TIMD4, TOP1, TYW1B, VEGFA, ZPR1

Column: 41467_2019_12958_MOESM12_ESM.xlsx-Supplementary_Data_10-Unnamed_2; 41467_2019_12958_MOESM8_ESM.xlsx-Supplementary_Data_6-Unnamed_2
Caption: Supplementary Dataset 10
Genes (13): ADAMTS17, ARNT2, ATP6V0A4, ATP6V1H, BOC, FAM47E, FOXD2, NR5A2, OSBPL10, PDE3A, SLC35F3, SULT2A1, TMEM94

Column: 41467_2019_12958_MOESM17_ESM.xlsx-Supplementary_Data_15-Unnamed_4
Caption: Supplementary Dataset 15
Genes (33): ACSM3, ACSM5, AFAP1, ARNT2, CASKIN2, CLEC2D, CLEC3A, CMPK1, ERV3-1, FAM47E, FOXD2, FOXE3, GGH, GPRC5C, IFI35, IGFBP7, LLGL2, METTL15, MIF4GD, NR2F6, PDE3A, RASA1, S100A3, S100A6, SLC30A10, SMARCAL1, SNX29, TMEM94, TMX4, USE1, WWOX, ZNF273, ZNF827

Column: 41467_2019_12958_MOESM6_ESM.xlsx-Supplementary_Data_4-Unnamed_2
Caption: Supplementary Dataset 4
Genes (57): ABCA1, ABCG8, ABO, AFF1, ALDH1A2, ANGPTL4, APOB, APOC1, APOE, BANF2, CAPN3, CETP, CMIP, COBLL1, CYP7A1, DOCK6, DOCK7, DOK7, FADS1, FUT2, GALNT2, GCKR, HMGCR, HNF1A, HNF4A, HPR, ILRUN, JMJD1C, KLF14, LDLR, LILRB2, LIPG, LPL, MADD, MMAB, MPP3, NAT2, NECTIN2, NPC1L1, PCCB, PCSK9, PLTP, PSKH1, PSRC1, REEP3, RSPO3, SLC22A1, SNX13, SUGP1, TBL2, TIMD4, TOP1, TRPS1, TTC39B, TYW1B, VEGFA, ZPR1
